Paper: PMC12348489
Gene lists read by software from the paper's tables and supplementary files (Rummagene). Names were converted to human gene symbols, whatever the organism studied; row order is not kept.

Column: nutrients-17-02405.nxml-Table_2-No
Genes (8): C12orf57, C2, C3, C4A, C5, C6, C7, C9
